Paper: PMC7907016
Gene lists read by software from the paper's tables and supplementary files (Rummagene). Names were converted to human gene symbols, whatever the organism studied; row order is not kept.

Column: 592_2020_Article_1608.nxml--Nearest_gene
Caption: In total, we obtained **1**  The characteristics of 9 SNPs and their associations with Hcy and CAD in patients with diabetesSEMTHFRCUBNMTRCBSGTPB10MMACHCNOX4FUT2
Genes (7): MTHFR, FUT2, NOX4, CUBN, CBS, MMACHC, MTR
